Paper: PMC5039226 (part 1 of 2)
Source: Rummagene, which extracts columns of genes from supplementary tables. Genes are given as human symbols even where the study used another organism, and not in the table's order.

Column: mmc10.xlsx-PDC_high-Protein-Protein_Interaction_Network
Caption: performed a protein-protein interaction (PPI) analysis and a functional annotation (FA) analysis (Figure 3; **Table S9**)  Table S9. PPI and FA Analyses, Related to Figure 3
Genes (64): DDX23 PDIA5 GMPPA TLR9 IDH3A TRAM1 ITPR2 USP15 PDIA4 DGKZ TCF4 ARHGEF7 RUNX2 IRF7 MAP3K2 GMPPB STAM2 CLEC4C SEC11C ATP8A1 POLB MYO1E HYOU1 PES1 P4HB RABEP1 CCDC186 ITCH PCM1 ALDH5A1 NELFB IGF2R NGLY1 TBC1D4 MDN1 UPF2 CA8 ARID2 ASMTL TBC1D13 SEC31A SKIC3 SNX9 SSR4 CD2AP MAP2K6 DHX36 DNAJC1 TXNDC5 PCNT GGA2 AKAP9 SMAD3 SEC24A RBM12B BRCC3 ALG2 DAB2 RPL3 SKIC2 RAP1GDS1 CORO1C PSMD9 CALU

Column: mmc10.xlsx-PDC_high-Unnamed_1
Caption: performed a protein-protein interaction (PPI) analysis and a functional annotation (FA) analysis (Figure 3; **Table S9**)  Table S9. PPI and FA Analyses, Related to Figure 3
Genes (72): NMT1 SMAD3 POLB ITCH DNAJC1 DCPS SSR4 USP11 SKIC2 ARHGAP18 LMAN1 UGDH PAAF1 PLD4 TEP1 TBL1X MAP3K2 BLNK TUBG2 IDH3A BCL11A TBC1D13 TUBB6 GMPPA RPL3 EPS15L1 NGLY1 SEC31A GGA2 ATP2A3 CORO1C COPG1 PES1 TRAM1 SRGAP2 IRF8 PTBP3 PDIA5 LZTFL1 P4HB STAM2 IL3RA RABGAP1L CA8 CLEC4C SRSF6 MAN2C1 UBA6 MAP4K4 USP15 TXNDC5 SKIC3 DTNBP1 ABRAXAS2 PCM1 PAIP1 EXOC6 VBP1 AKAP9 DAB2 GMPPB NPC1 DHTKD1 MIA3 CD2AP PTK2 PDIA4 SDF2L1 MAP1A IRF7 RABEP1 PALD1

Column: mmc10.xlsx-PDC_low-Protein-Protein_Interaction_Network
Caption: performed a protein-protein interaction (PPI) analysis and a functional annotation (FA) analysis (Figure 3; **Table S9**)  Table S9. PPI and FA Analyses, Related to Figure 3
Genes (36): BLVRA ZYX HCK NCF2 S100A10 PAK1 TES OAS3 NAIP FLNA CBL ITGB2 ARRB1 IMPDH1 TLR2 FGR RNH1 VASP FSCN1 ANXA1 STX11 NIBAN2 RTN1 GBP1 PRAM1 HK1 CA2 ANXA5 ITGAX NUDT16 CASP1 ANXA2 DPYD MSN EVL RHOG

Column: mmc10.xlsx-PDC_low-Unnamed_1
Caption: performed a protein-protein interaction (PPI) analysis and a functional annotation (FA) analysis (Figure 3; **Table S9**)  Table S9. PPI and FA Analyses, Related to Figure 3
Genes (37): CAPN2 RNH1 CRYL1 ANXA2 CPVL ITGB2 DOK2 ANXA5 FGR CCDC88B IMPDH1 LCP2 HMOX1 ANXA1 RHOG LGALS3 ABR CAMK2D HCK ITGAX GLB1 CASP1 FLNA TES PAK1 VASP CBL TYMP RAB27A OAS3 TLR2 ZYX PCK2 PYGL NCF2 TLR8 ALDH3A2

Column: mmc10.xlsx-CD1C_High-Protein-Protein_Interaction_Network
Caption: performed a protein-protein interaction (PPI) analysis and a functional annotation (FA) analysis (Figure 3; **Table S9**)  Table S9. PPI and FA Analyses, Related to Figure 3
Genes (8): NIBAN1 MCM3 MCM7 POLD1 MCM6 ITGA5 SMC2 MCM2

Column: mmc10.xlsx-CD1C_High-Unnamed_1
Caption: performed a protein-protein interaction (PPI) analysis and a functional annotation (FA) analysis (Figure 3; **Table S9**)  Table S9. PPI and FA Analyses, Related to Figure 3
Genes (8): MCM3 SMC2 CPVL MCM6 MCM2 ITGA5 MCM7 MCM5

Column: mmc10.xlsx-CD16_High-Protein-Protein_Interaction_Network
Caption: performed a protein-protein interaction (PPI) analysis and a functional annotation (FA) analysis (Figure 3; **Table S9**)  Table S9. PPI and FA Analyses, Related to Figure 3
Genes (9): GBP2 HCK STX11 FGR RAB43 NCF2 BLVRA CKB TBXAS1

Column: mmc10.xlsx-CD16_High-Unnamed_1
Caption: performed a protein-protein interaction (PPI) analysis and a functional annotation (FA) analysis (Figure 3; **Table S9**)  Table S9. PPI and FA Analyses, Related to Figure 3
Genes (8): FCGR3A ALOX5 VAMP5 FGR HMOX1 DOK2 HK3 NCF2

Column: mmc10.xlsx-CD16_low-Protein-Protein_Interaction_Network
Caption: performed a protein-protein interaction (PPI) analysis and a functional annotation (FA) analysis (Figure 3; **Table S9**)  Table S9. PPI and FA Analyses, Related to Figure 3
Genes (18): PRPS2 IARS1 LRRC40 POLDIP3 TUBB6 CLASP2 CTPS1 MCM6 PAICS PFKP IPO4 STMN1 MAP4K1 TBCD CDK1 DDX23 NDRG1 MCM2

Column: mmc10.xlsx-CD16_low-Unnamed_1
Caption: performed a protein-protein interaction (PPI) analysis and a functional annotation (FA) analysis (Figure 3; **Table S9**)  Table S9. PPI and FA Analyses, Related to Figure 3
Genes (15): NMT1 MCM2 POLDIP3 PRPS2 SNW1 SYK SMARCC1 CDK1 MCM3 PFAS MCM6 CTPS1 MRI1 TUBB6 RAP1GDS1

Column: mmc10.xlsx-BDCA3_vs_CD1c_high-Protein-Protein_Interaction_Network
Caption: performed a protein-protein interaction (PPI) analysis and a functional annotation (FA) analysis (Figure 3; **Table S9**)  Table S9. PPI and FA Analyses, Related to Figure 3
Genes (7): NSDHL TGM2 SCYL1 LRRK2 FUCA1 LBR ITGA4

Column: mmc10.xlsx-BDCA3_vs_CD1c_high-Unnamed_1
Caption: performed a protein-protein interaction (PPI) analysis and a functional annotation (FA) analysis (Figure 3; **Table S9**)  Table S9. PPI and FA Analyses, Related to Figure 3
Genes (7): MAN2C1 LBR ITGA2B CD93 TGM2 MAP2K2 RAB29

Column: mmc10.xlsx-CD1c_vs_BDCA3_high-Protein-Protein_Interaction_Network
Caption: performed a protein-protein interaction (PPI) analysis and a functional annotation (FA) analysis (Figure 3; **Table S9**)  Table S9. PPI and FA Analyses, Related to Figure 3
Genes (5): ORMDL3 SIRPA CD1C TLR2 CASP1

Column: mmc7.xlsx-Protein_Array_RNA_SEQ-Unnamed_15
Caption: indicating that the different RNA analysis method was mostly responsible for the improved correlation (**Table S6**)  Table S6. Merged RNA and Protein Data, Related to Figures 1 and 4
Genes (1475): LRBA LAMTOR1 PDS5B LYN SPECC1 ANP32E STK24 NUDT3 NIF3L1 MYOF WDR82 WDR5 GUK1 IDO1 PTK2B DCK PHB2 NUP214 PSMD12 AHNAK S100A6 PAFAH1B1 PAFAH1B2 ARHGAP9 LHPP RAB32 HTT RRAGC PRKAA1 CLTA ACTA2 COPG2 SEC61B ARHGEF6 PRKRA HNRNPM MVP APOBR HAT1 NAAA NPC2 ORMDL3 DAD1 GLRX PTGES3 VPS53 GNA13 MTHFD1L PADI4 TMPO NDRG1 CTSS TEX2 AGA COMMD3 SBNO1 VDAC1 RNPEP CHAMP1 ME2 GGH SERBP1 HEBP1 RASAL3 IRF2BPL ETF1 ACSL5 SAMHD1 DPP7 ATP6V1H PDIA3 PDIA5 BTF3 PCYOX1 IQGAP1 NUP50 MSN WASHC4 HIP1 NDUFS3 RGS14 ATP1B3 GNS MAN2A1 MPG VPS45 ICAM3 DDX17 IQSEC1 PEDS1 HSD17B12 ASAH1 PRPF19 UBA3 SEPHS1 PREX1 HMOX1 SMC6 AHCY HSDL2 PEBP1 SH3KBP1 PDE4DIP LGALS3 CCT5 CUL4B ACADVL ZNRF2 TTC9C S100A9 RPAP3 UBE2K RAB9A MOB3A EXOC1 SNAP23 LPCAT2 DOCK10 DNAJA2 NTPCR CLIC4 TPM3 XRCC6 GALK2 IDH1 SKIC3 PITPNA TCF4 RDX RBBP4 SNRPA1 VPS29 DEK HLA-DPB1 PPP2R1A BICD2 RPS27 PFDN2 MBOAT7 NAA38 ITGA4 RABGAP1L NRDC COPB2 ALOX5AP PLEK TBXAS1 LAMA5 DIAPH1 CAPZA2 IPO4 RPL3 ANXA5 PRXL2A RPIA PLD4 HAL ECI1 RAB34 CFL1 PTBP3 SNRPA SERPINB1 GCN1 COPS3 PBRM1 BAZ1A LGALS9 CASP3 AKR1C3 MRPS27 PSMC2 CIRBP STX10 MPDU1 PPP1CC ATG3 SAMM50 HPCAL1 RPE ARF5 PLCB2 DDX39A ADAM10 GNAI1 STOM FRYL RIGI ARFIP1 GLG1 MOB1A NSFL1C RNMT TUBA1A ADSL TMX1 GCLC DLD LYZ ZNF207 FKBP3 MESD TRAP1 GALNT2 SEMA4A ARID1A CCDC6 CANX HLA-DRA IL3RA HLA-DQB1 FBP1 NT5C3A SFPQ HEATR5B DPYD RNF213 PAPOLA SNX3 PPID COTL1 SLC2A1 PSMC4 QKI HK1 AP2M1 CAB39 HMGA1 ESYT1 ILF3 TUBB4B AGFG1 ACP1 SUPT16H KTN1 SAE1 CPT2 GIMAP5 WDR37 NMI ARF6 PCNT VASP NUDCD2 GNAS ATXN10 MYO1F RAB8B BLNK MX2 SEC11A SH3BP1 MACF1 SCPEP1 GORASP2 ALOX5 MRI1 GUSB CSTA TEP1 ITGB1 ARHGAP45 SARS2 RAB3D DHX9 SEC63 HNRNPA0 SMAD3 HVCN1 OASL SDCBP DIAPH2 DENR DUSP23 ATP6V1C1 APMAP CNP LDHB FAM3C AP2B1 PLP2 ZNF638 PKN1 HLA-DOA ADA PTPN12 NUDT5 MTHFS TLR9 PCYOX1L SF3A3 TSNAX LYST TBC1D1 WDR47 LACTB STT3A RGS10 UBE2D3 IRF8 GSN SSR4 IPO7 HS1BP3 ALG2 GLTP CTNND1 PPM1F ASAP1 SCYL1 DNAJC9 SLC25A12 AIFM1 RAB27A HM13 CYFIP1 SMARCE1 TBC1D4 GIMAP8 STX7 PGK1 BABAM2 RBM25 CYRIA OLA1 HINT1 NHLRC2 NUDT1 HADH TMED10 TRAM1 EML4 PPT1 THOC5 GSPT1 CBX5 RDH11 SEPTIN11 EXOSC5 LYSMD2 MPST PIGK GLO1 EFHD2 GIMAP1 TRAPPC11 ARRB1 VPS35 SEPTIN6 ERO1A PPCDC ACTN1 HDHD5 OAS2 CARHSP1 GZMB PAPSS2 MCMBP CGGBP1 COPS8 UVRAG DHTKD1 ARF3 GNB4 CD2AP REL BZW2 NEK9 AP2S1 EIF3H IFIT5 GLIPR2 UBE2J1 BROX HIBCH IDH3A PPP1CA CCT6A ATP6AP1 IFIT2 AGTRAP DOK3 SRPRB STXBP2 FCHSD2 TIA1 VTA1 APOO ILF2 PDIA6 PIK3AP1 NAPG MNDA CASP1 XPNPEP1 OAS3 HNRNPA2B1 RPL31 RRBP1 PLEKHO2 FYCO1 RIOX2 TARS1 TMED5 AK2 SIRPA SCCPDH AP1G2 HMGCL SRSF1 RAB11FIP1 SPTBN1 SUCLG1 VPS36 RFC2 PDIA4 SNRPD2 LMNB2 TARDBP IRF2BP2 CARD9 SP140L CKAP4 STMN1 IDI1 GGA2 ITSN2 PPIL1 XRN1 BST1 MGST1 SSBP1 ACTR1A NUDT16 RABEP1 BASP1 FGD2 ACOT7 DNAJB11 PLCG2 SNX6 LZTFL1 DBI ICAM1 CCDC47 DRAP1 PDLIM1 CYP2S1 SLC44A2 HLA-E CA8 PYGB SUN2 IRF7 HGS TGM2 SUCLG2 P4HB NIBAN3 CD163 SFXN1 FAH NUP35 STAT1 HEXB RNF40 LARS1 RAB10 FAM162A UBE2R2 CAMK2D ACSS2 PLXNB2 SNRPD1 RAC2 NAE1 CUTA SIT1 SNX9 NT5C2 SGPL1 SNAP29 LMNB1 EIF1AY PTPRE PTPMT1 RAB24 GBP2 CAST LTA4H SH3GL1 COPG1 FKBP2 STX11 DTNBP1 PICALM RFLNB TUBB6 TLR2 TOP1 ILK DDOST INF2 XRN2 JUP SRGAP2 DOCK11 PPA1 PCK2 APOL2 SPTAN1 CNPY3 LSP1 NAPA FUCA1 INPP4A ACO2 TPM4 SHMT2 GMFG BIN2 MAP1A SPN MAP2K6 VAC14 PDCD4 PRDX2 ATP2A3 CPPED1 SFXN3 NIBAN1 PRRC2C TMX4 IMPA2 PPP1R2B PAAF1 NOP58 SF3A1 MAP1S HADHA MTA1 KCTD12 NBEAL2 TRIM21 PGM1 ZZEF1 GGCT UPF2 MGAT2 SLC15A4 HCK ELMO1 HEXA NFKB1 NIT2 YY1 KLC1 SH3BGRL FLNA CMPK2 GIMAP4 ARHGAP25 CCDC88A CNOT7 PTK2 SPCS3 DNM2 SQOR HSPBP1 RAB29 REPS1 GTF3C1 FAHD2A ACOT9 IGF2BP2 EMG1 INTS6 PTPRCAP ERLIN1 WDR91 IVD PDCD6IP ZC3HAV1 HP1BP3 LIMS1 DERA TFAM TOP2B OGDH ACAP1 CD300A UGDH CPSF6 PDXK ABCE1 UTRN ARHGAP18 CNN2 GPI SCARB2 MCM4 NAXE ADI1 RAB7A ARHGEF7 CPNE3 TKT IL18 NPC1 DNAJC14 NFYC PGRMC2 ACOX3 USP24 HNMT PARP14 TM9SF3 WASF2 APAF1 RPS18 BCL11A GSTM2 PACSIN2 CAMK1 NBN ATP8A1 SLC3A2 TACC1 DMXL1 DARS1 EHD1 FGD3 PYM1 DCTD SRSF7 ALDH5A1 MAPK14 EIF5B PDCD6 TRRAP SLC7A5 EIF4A3 EHD4 SNRPN FYB1 SET FCGR3A TNFAIP2 PRKACA TUBGCP3 TBCA TCEA1 MSH6 ALDH2 HK3 UBA5 HSP90B1 SOD2 BLVRB TOMM22 POLD1 PURA DCTPP1 SDHB RPL36 HSPA4 SNTB1 SLC25A24 WDR77 CALM1 ERGIC1 ERP44 LAMP1 SDR39U1 MEF2D HMOX2 MIF4GD PRPF40A TRAPPC6B ARL1 ASL RAP2B HLA-DQA1 GNAI3 SLC12A9 ALDH3A2 EIF4E AKAP13 PITPNM1 PTGES2 ATP2B1 UBTF PPP1CB HSPA1B POLR1C GYS1 ATIC CD44 ARID2 ARHGAP30 UFL1 APBB1IP ZC3H11A USP10 SLC25A13 MCM5 KPNB1 MAP4K1 FCN1 PGM2 VIM SRSF10 CUX1 POLB NCLN CDKN2AIP POLD2 S100A8 COBLL1 CARD11 ITGAM DENND4C NUCKS1 OGT WDFY4 SLFN5 PARP10 CBX3 CHD1L OTUD6B WNK1 SON PTER OGFR DNAJC1 SEC11C HINT2 MYH9 SPI1 PARP9 SKAP2 BCL10 SMC3 GRK2 PARK7 CTSB GAA ZNF22 CTBP2 SRI COMMD9 LILRB2 CBR4 LIMD1 UGP2 MOGS ACSF2 HMGB3 TLR8 PRCP PPP2CB TP53RK POR ARID1B OSGEP TFRC CORO7 ZYX MCC WIPF1 ARPC1A ARHGEF2 DAB2 PCBD1 NAGA TMX3 PARP1 G3BP2 HNRNPR ECHS1 LPXN PI4K2A GBP5 HPRT1 NUP98 GMDS FUBP1 RGS19 VPS26A GOLGA3 EPRS1 LSM2 ABR SRM RAP1GAP2 TAGLN2 APOBEC3A GLRX3 UQCRC1 APOL3 CRLF3 PREP CKB ZFR MAP4 PSMB9 NGLY1 GBP1 DDB1 ITGB7 AP1M1 ISG15 STING1 GSTO1 EXOSC6 PRPS1 SCYL3 PYGL SURF4 SNX1 KMO NHERF1 KYNU UFC1 MTMR1 TRIM28 IFI44 PGM2L1 VMA21 PARVG RPS15A RCSD1 RNASEL HIBADH BCLAF1 SBF1 RACK1 MAPK1 GOSR2 TPR UBE2V2 UPF1 GSR PGGT1B GIT2 FES IFI16 IFI44L AP1B1 RPL35 KIF2A OGA STIM1 DDX60 BTAF1 EIF3J SCFD1 CYFIP2 WDR11 PPAT ESYT2 DNAJB1 ANXA6 SEPTIN9 PSMA4 RPL35A PLEC TUBG2 VCPIP1 PLPBP PNPLA6 CLTB PSAP PRDX6 TPD52L2 ETHE1 PSD4 FOCAD TMEM33 MAP4K4 SWAP70 PAIP1 SRSF3 CCS AKR7A2 LRRFIP1 SIGLEC10 STK4 PNPO TAPBP PAK1 SHTN1 EVL NUCB2 H1-10 COPZ1 SUB1 RBM15 GSTK1 UROD GBE1 TAP2 STXBP3 HLA-DOB BLVRA CAPG FIS1 ATAD2B POGLUT3 NADK FECH STK10 CPSF3 BCL2L13 CELF2 STX12 ATP6V1A FLOT2 DDRGK1 PIN1 ACYP2 IMPDH1 ALYREF RPS7 ARL2 PSPC1 ASPH PNPT1 CUL3 EVI2B GSTP1 RAB2B DDI2 ATP2B4 TES ECHDC1 TMED2 ARRB2 API5 NEMF NUMA1 WAS MYL12A TRAF3IP3 PTPA HLA-F DECR1 RPN2 CAND1 CLIC2 HNRNPC SNX12 TTLL12 ALDH18A1 ERAP1 PTRH2 SELENOF EIF2AK4 IER3IP1 DBN1 ACTR3 AIF1 CA2 VAMP8 PNN SP110 TMEM11 ACIN1 ATRX ARPC5L CUL1 PGD RPL22 TNFAIP8 BLMH TMED4 TPI1 PADI2 CD101 NDUFV1 CD74 AIMP2 MIA3 SLC25A30 MACROH2A1 CYB5R1 RSL1D1 IREB2 COMT OXSR1 GYG1 TPMT GLS SRPRA PCM1 CAPZA1 ATP6V1B2 LETM1 TRMT112 HDHD2 SYNGR2 GMPS MAP3K2 ACBD3 IARS1 GLB1 ALDOA UNC93B1 CD4 SNX27 ARFGEF1 CPSF2 CCT2 VBP1 NDUFS8 RANBP2 EHBP1L1 CDV3 CTSD SYK TKFC DNAJC7 CAP1 MCTS1 TOMM34 BIN1 PHYKPL PSMA1 PWP2 PEA15 FN3KRP PRKCB LCP2 SMCHD1 ATL3 MTSS1 TBCC EXOC5 STRBP SEPTIN1 PSMA5 USP11 CD36 RHBDD1 RTN1 S100A10 BOD1L1 RAB5C DDAH2 VAV1 CAPN2 ERMP1 SLK RPS21 NDRG2 C3 ITPR1 FKBP1A TAP1 IQGAP2 TMEM43 ACADM COX4I1 GRPEL1 PDHX ANXA1 TMED9 TYMP ISYNA1 CHD2 TRA2B ELMOD2 RPP30 CCDC50 DR1 RAD50 STIP1 WDR33 GM2A ETFA SNX18 PPP4R3A SMU1 CLASP2 MCCC2 MON2 LGALS1 ATP1A1 ADD1 CS DYNC1LI1 EPB41L3 LRP1 AASDHPPT JAK2 A2M ITGA5 CYBB NRBP1 TMOD3 IKZF1 PCYT1A ATP5F1D HSD17B4 TM9SF2 HSPA9 IFIT1 DPYSL2 GLUD1 TRA2A VARS1 ENO1 EPS15L1 PIK3CD FCER1G PUS1 DHRS7 CAPNS1 ADSS2 SEC31A BUB3 SIGLEC9 SDF2L1 NAMPT POLR2L SRRM1 RPA1 SEC24D PPP1R18 PABPC1 FBL SSB HNRNPA3 SLC27A3 PAK2 NCF2 SCAMP2 B2M ITGAL NCEH1 MYO1G ANKHD1 RTN3 LBR NACA CCDC86 DMXL2 ANP32A CORO1C CBR1 CD1C MTAP FNTA SMARCB1 CLIC3 ALDH7A1 GPD1L AMPD2 RFTN1 RRAS POU2F1 RAB3GAP1 PCBP1 TST PLOD1 AK3 CD53 LNPEP AGPS MAT2A RNASEH2B STOML2 TXNDC5 RNASEH2C OAS1 DSTN COMMD2 VTI1B U2AF1 YLPM1 FIP1L1 HAGH LAMP2 CBL CASP10 AP1S2 RPS20 LAIR1 NUP210 MAD1L1 IFIT3 LRRC25 FERMT3 PSMD7 HLA-DMB SEC61A1 GAPDH RASGRP2 DEF6 MCCC1 GTF2I PAICS NLRC4 AIDA PIP4K2A RALB ARHGEF18 CPSF7 FLNB RBM14 TMCO1 ANKFY1 ZFAND1 ATP6V0D1 RHOG ISOC1 PLBD1 MANF CD14 GRAMD4 DTX3L VDAC3 RHOC UGGT1 NFATC2 SERPINB6 CTSA CERT1 NIBAN2 TYROBP MAP2K2 EPB41L2 DOCK8 CMPK1 SLC25A22 AQR DCPS RPS6 ETV6 FLII LSM6 DNAJC13 FSCN1 ERLIN2 PPP3CA ACSS1 PSMB1 PTPN6 ALDH3B1 ELMO2 RIN3 CTSH SPTLC2 VPS37B RAB18 PRKAR2B HMGB1 RPL19 BCAT2 TMX2 TUBA4A CSK NDUFB10 RUNX2 DNAJC10 UBE2L6 LMNA CDC42 ITPR2 LRPPRC PRKCD BID ACSL3 CLIP1 RECQL LIMD2 STK26 ARAP1 PHB1 TXNDC17 ARL6IP5 GABARAPL2 AKR1B1 PRPS2 ARHGAP27 ANPEP RAB31 TIPE2 MAGT1 OTUB1 WDR18 LZIC MAPRE2 HNRNPH3 THEMIS2 F11R DNAJC3 GTF3C3 NME1-NME2 H2AZ2 VRK1 PDCD11 HYOU1 RAB11A CTSC TIAL1 APEX1 PPIB MDN1 ANXA4 RDH14 PRKAR2A WARS1 NAP1L1 CYTH1 GIMAP7 GMIP S100A11 EPB41 CSRP1 CAT CSNK2A1 AKAP9 CSTF2T USP9Y THOC7 PIK3CG CRYM IGBP1 HNRNPA1 CYB5R3 FMNL1 TBL1XR1 PFAS PECAM1 FKBP15 G3BP1 DCUN1D1 QDPR SMAP2 PFN1 CD47 ITGB2 USP15 CLEC4C OSBPL11 IGF2R C1QBP RCC2 CLPX PACSIN1 PPA2 LMAN1 PTPRC NUP160 GOT2 TBCD MBNL2 DOK2 CRYL1 MAPKAPK2 GFPT1 ABHD14B KRAS APRT TMED1 MPEG1 TFCP2 ITCH ANXA2 YWHAB MARCKS ATP2A2 ARMCX3 SIPA1 STAT3 PAPSS1 ATG7 SSRP1 SND1 PRKAG1 DTD1 RP2 DUSP3 MCM6 OXCT1 IMPDH2 KPNA3 HSPB1 F13A1 MYO1E PGLS PCMT1 RPS5 RAC1 HSPA5 RAP1GDS1 IRF4 PFKP MTCH2 OTULINL EEF1E1 SORT1 TNPO1 CLPP TXN RNH1 NDUFV3 DFFA SNX2 RPN1 NPM1 YWHAE PML S100A12 MDH1 PFKFB2 FLOT1 ANKRD44 ABHD10 MTDH SERPINA1 CAPZB EXOC6 ACAD8 GNB2 OXR1 ITGAX FNBP1 SUMF2 SERPINB8 SEC23A LCP1 RPS16 TIFAB STRN MLEC INPP5D PRAM1 ARHGAP1 ACSL1 SERPINB9 FTH1 S100A4 HCLS1 MFN1 SSR1 LANCL1 DNPEP GGPS1 FKBP5 RAD23B ERP29 ARHGDIB CPVL IRF5 THYN1 CSTB AP3D1 FKBP4 NAGK NOP2 LILRA4 LRRK2 PAFAH1B3 SULT1A2 FGR SEC62 VAMP5 SLC2A14 TOM1 EXOC7 EZR NIPSNAP2 ELF1

Column: mmc5.xlsx-CD1c-CD16-Unnamed_0
Caption: differences between any two subsets and visualized these in volcano plots (Figure 1A; see **Table S4**)  Table S4. Pairwise Comparison and t Tests of All Combinations of All Four Subsets, Related to Figures 1 and 4
Genes (2214): WAPL PCK2 APIP RO60 ACTG1 CCT4 MT-CO2 LDHB MCM4 PTGES3 SEPTIN7 TBC1D9B TPI1 DLD LAMTOR1 AKR7A2 TRAPPC4 VCPIP1 KHSRP PBDC1 RCC1 MEMO1 PUS1 AHSA1 ARF3 CSK COX5B RAB3D SACM1L EIF4A2 RAB27A RPN2 PSMD4 RUVBL1 CHCHD3 MTA2 SWAP70 EIF3I CCT6A EIF3K RPL9 PYM1 ZNF638 KYAT3 CTNNBL1 ATP1B3 RASSF2 KPNB1 SNX5 THOC2 UBE2K RAB2A AKR1C3 UBA2 TP53RK IMPA2 ASRGL1 RPS21 HNRNPR PLIN3 NOLC1 IDH3B BICD2 AKAP13 DHODH PDIA4 NADK SUPT16H IPO4 DDX19A ERAP1 COPS8 API5 IPO9 DDX1 XPNPEP1 CPT1A GMPS RAP1GAP2 ATP5F1C HDDC3 TUBGCP2 CDK5 TALDO1 CYBB ATG7 SMC4 PAK2 WASHC2C EIF4G1 GDI2 RUFY1 ZZEF1 LYZ SERPINB1 SNX18 CGGBP1 VAMP7 PLCG2 RRBP1 RAP1B PADI4 COX4I1 H1-2 LCP1 GIGYF2 SEC63 NCEH1 RPL11 WDR1 HBB ERAP2 PSMA2 VAT1 FES ATP5MG RAB11FIP1 USP24 FDPS MAGT1 HNRNPC VCP PSAP HMGB1 TBCD CUL3 FAM120A ACAT1 SSR1 AP1S2 TOP2B FH IDE EXOC4 RPL18 UNC13D FKBP15 MACF1 NASP SRSF7 GMDS ALDH3B1 ATP2A3 APOBEC3A CCS FUBP1 IKZF1 DNAJA2 NCBP1 XRN2 TYMP VSIR SAE1 PUF60 ACSL1 CTSA DCAF1 DDT RPL26 AKR1A1 GMPR2 RAB5B COX6B1 GSPT1 AP1M1 DPF2 LRRFIP1 CZIB LRRC40 RPS7 CCDC47 AGTRAP AP2S1 TRIM25 GCA VPS26B LSP1 NUP98 SNAP23 NAPRT CTPS1 ALDH4A1 ACOT9 PPP6R1 SLC3A2 PSMD5 PLEC CNPY3 ARFGEF1 POLD2 SPTLC1 SORD TRA2A CTSD MAGOHB BLVRA GATD3 DOCK2 HLA-DQA1 SUCLG2 MAPK3 HNRNPA3 UROD PSMC4 PSPC1 FRYL ATP1A1 DDX39B PPAT PDXK CAPN1 DDAH2 GMFG U2AF1 AK3 GLG1 DDB1 NUDT21 COPS3 STIP1 DHRS4 DHX15 GNB2 ATP5F1A RAE1 CDK5RAP3 CD47 NME1-NME2 UFC1 SIN3A OTULINL AIMP2 CD101 NRDC GAPDH PSMB9 TMEM11 VTI1B RPL5 FGG KHDRBS1 GET3 SUCLA2 PITPNM1 HP1BP3 PYCARD NRAS RPL23 AP2A2 IARS1 NUB1 VPS16 PTPRJ EPS15 RALB VAV1 RPS3 ATXN10 SLC1A5 IDH1 PDE6D ADA2 FNTA RGS14 GNAI3 ACOT7 DKC1 TLR8 XAB2 FGR INPP5D NMT1 CASP1 TRA2B PA2G4 GLTP IRF2BP2 DRG1 TFAM RPL21 PLEK LGALS3 NSMCE3 ACSS2 EIF4A1 CCAR2 NDUFS7 INPP4A PLOD1 APRT ANKFY1 PURA PRPF31 ZCCHC8 EML4 RAB5C TOMM34 ZC3HAV1 RPS12 CDKN2AIP SCRN1 MOB3A PAPSS2 AK2 EIF3M UBA6 GSDMD LMNB1 LEMD2 SPECC1 PFDN1 IFIT1 AGPS SPCS2 PARP1 TAP1 VASP OGFR RPL35 ABHD14B PPP1CB PRPS2 SDCBP SEC11A SEL1L PREX1 ATP6V0D1 DENR UBA3 IMMT RARS1 TIMM23 CA2 FLOT2 PDS5B FGA GNPDA1 SPRR1A SNRPA1 GALK1 NUMA1 SRSF9 RPL10 MTDH DOCK8 RPL4 RBBP7 RBM39 BOLA2 LYSMD2 SNRPC MYO1E CAD IL16 EFTUD2 ABRACL NT5C2 DBNL CCT3 LYPLAL1 ANP32B HNRNPUL1 NSF ADD3 RPL19 NAPA EIF2S1 SRSF3 ACP1 ECPAS RPA1 STAT2 DPYSL2 DMXL2 RNASE3 CHMP1B MTHFD1L FLII LPCAT2 AHSG DEF6 COX6C TUFM NUP214 HADHB RPS15A CCT2 BID PAPOLA CLIP1 IDH3A PABPN1 HLA-DQB1 IFI35 PSMD1 ADAR VTA1 PPP1R7 DPYD HCFC1 UBXN4 DNM1L CYRIB EIF2AK2 UBAP2L SHOC2 HEXA HSPE1 PLCB2 THOP1 EIF4G2 TFRC RPL36AL COPS4 PSMA5 CARD9 ATP2B4 TPP2 SON SRM CAMK1 AP3B1 SNRNP200 RBM3 CLTC HSD17B8 TKFC MTAP SFXN3 PDCD10 ATP5PD APOL2 IDH3G EIF3L DOK3 STAG2 PARK7 STT3A ACTN4 BLVRB PTK2B LRRK2 TMT1A SNTB1 EIF3G ELANE CRYZ TOLLIP SF3B2 COPA ETFA CTSG FARSB TMPO CMPK2 PRMT1 CAPN2 DNAJA1 SYNCRIP SF3B1 UQCRC2 AFG3L2 ELMO1 IMPDH2 PLAA MLEC CACYBP DECR1 AZU1 MTCH2 SEC23IP HK1 WARS1 MAPK1 BZW1 PKM SUN2 TNPO1 ACAA1 GSN NUP43 GUSB TPR RAB1A USP39 USP47 NARS1 SMARCD2 DIABLO SRPRB RPL30 EIF4E CRKL OAS2 POR HDGF SET UBA7 ECHS1 ACTBL2 AIF1 PSMD2 HM13 ARF4 ATL3 CAT PLOD3 GHDC SNX27 GSTM1 RAB14 PPP1R21 NCF4 PCYOX1L OAS3 NCAPD2 TRIM22 ITSN2 H3C1 AKR1B1 PSMD10 HP FBL JUP SNRPB OPA1 PPID TOMM70 COX7A2 RUVBL2 EMC1 EML2 PRPF6 ATP6V1G1 HIP1 CHMP4B UBR4 PDAP1 HNRNPA2B1 CARHSP1 HNRNPH3 CSTA LILRB2 GIMAP5 CDC73 TCERG1 RAB35 CTNND1 EPRS1 MCM2 GNAS SND1 AP1G2 BANF1 ERP29 BTK SPCS3 CDC5L CTSH LIMD2 ENOPH1 ADPRS DHX9 DNPEP RHOT1 RRAGA PNKP ARCN1 H2AC18 IL18 EMD YWHAH SMU1 RPS5 GOT1 KPNA3 LNPEP SEPTIN11 CPT2 RCC2 STAT3 EPB41L2 CYFIP1 CYTH1 M6PR DYNLL2 OGDH DOK2 NEDD8 PRDX5 GLB1 TPT1 NCLN HSPD1 RPS18 RAB3GAP1 ALDH7A1 PRMT5 USP10 CALM2 APEH ATP5F1E BIN1 LGALS1 LASP1 PCYOX1 SULT1A3 GATAD2A TCIRG1 TAB1 APOO PFN1 AHCY VPS53 IVD SIGLEC9 NADSYN1 CIRBP VDAC3 SIPA1 NAGA AP1B1 TARDBP ARHGAP30 ZC3H11A TBXAS1 CPNE3 RAD50 ADK HSPA4 LAP3 RNASEH2C PSMC5 CORO1B ARFIP1 UGGT1 LACTB ACBD3 GPX1 HNRNPH2 XPO5 ARL8B COPS2 SF3A2 ALOX5AP ITGAL AHNAK RPS20 PRPF40A POLR2A PACSIN2 SRI IPO5 CSDE1 PSMB8 EIF3F APOBR IFIT3 MCM6 CHID1 VARS1 EIF6 ARPC2 AGL ACOT2 LRRC25 PSMC6 EIF2S2 REEP5 SASH3 ERO1A RAB10 GOLGA3 EIF5A NUP153 FGD3 CASP14 POU2F1 MPDU1 PDPR HDHD2 COPG1 SF3B6 SLC25A6 PDCD11 SEC22B PPP2CB PSMD11 RNH1 RPL38 MRPL11 RHOC MRPL4 EDF1 GNAQ GRB2 PIP CHMP2A PSMA6 DHX16 YTHDF2 EXOSC2 BCAT2 PPIA OLA1 COPS5 BAZ1A DARS2 GPI PRF1 NUDT1 PDIA6 DUT CISD2 LCN1 SLC25A24 SRP54 MRI1 NIT2 ABCE1 LIG3 RPL27A YLPM1 BCAS2 PTPN23 TUBB6 SKP1 SKIC3 DPP9 CBX1 HSPA8 HSD17B12 EPB41L3 NAA15 SNX6 TNFAIP8 RNASET2 UBE2V1 PHB1 PRDX6 HPX HNMT HS1BP3 TOR4A DHRS7 SNX12 MSH2 PPT1 ICAM3 LTF IARS2 STAT5B SP140L HDAC1 VIM CALR XRN1 RAD21 PSMA1 TPM4 DDI2 PRPS1 FLNB BAG6 RPL14 LAMP2 EWSR1 ERBIN GIMAP7 MAVS XPO7 SAFB GZMA NBAS FCN1 NIBAN2 PFAS EEF2 KTN1 ABHD10 FUS TBCB SQOR EIF2S3 ADI1 DDX18 CCDC6 PTGES2 NUBP2 RAP1GDS1 VPS18 COMT H1-0 RIGI RTCA MGST3 SPTAN1 PIGT PSMD12 CHD4 ATAD3A NDUFA5 ALDH3A2 GBP5 BCLAF1 NAGK NELFCD OSTF1 STX12 PPP1CC HLA-DMB PITPNA LSM2 DNAJC8 ARPC1B LYPLA1 AGK MRPL46 RPS6KA1 HPCAL1 H1-3 MCM5 RFC4 MECP2 PNPLA6 SELENOH EEF1G COASY S100A9 RAB11B UBE2L3 G3BP2 RBX1 MTREX RPLP0 ATRX NCAPG KIF5B SEC23A DSTN TPMT LRRC47 NIT1 RPS6 TMOD3 ESD PTPN1 ARRB1 SAMM50 CDC42 ACAA2 TSN SNX1 SMCHD1 PCNA SUCLG1 RBMX ADH5 PSMD9 RANGAP1 PSMC3 PRKCSH TXNRD1 HLA-DRB3 PPP6C RAN AZGP1 CSTB SRP14 UFD1 DYNLL1 TOM1 ACTR2 ARL6IP5 PHF5A G3BP1 AIP RPS3A PBRM1 NAXE IPO7 ERLIN2 GRIPAP1 ETFB PSMA4 RFC5 SUB1 TPD52L2 NPM1 HK3 RPL6 ADA MYO9B EIF1AY HCLS1 TBC1D5 ALOX5 NACA HBA1 ISG15 GBP2 HINT2 PPP1CA DYNC1I2 DNAJB1 CLPP SMC3 SRP72 DDRGK1 HDLBP STT3B STAT1 S100A12 CSTF3 AP3S1 UCHL5 TMED9 XRCC1 STK4 IST1 NMI TBCA MPO CRLF3 ARPC4 YWHAE CORO1A PGM1 UBE2M TOMM22 WDR5 VAMP8 PSMD8 SLC25A5 ETHE1 TMX1 TKT STOML2 DDX23 MTA1 RPS17 ENO1 CYFIP2 LRPPRC GLRX3 PSMD7 ISOC2 DCTN1 EFHD2 FGD2 BACC1 PKP1 SSRP1 RPS11 NAA50 PRPSAP1 FIP1L1 NDUFB3 YBX1 GLO1 TMED5 MYBBP1A ARPC5 CPSF6 MAPK14 YWHAZ ATP6V1C1 RTRAF ADRM1 TMED7 RPS29 DCPS CAPZA1 CFAP20 CYBC1 RPN1 CTBP1 CNN2 ZYX ANXA4 SMC2 LRRC59 RPS10 CAPRIN1 SLC25A20 PMPCB COPB2 ABCF1 HNRNPL HNRNPH1 HSP90AB1 SCPEP1 ARHGEF1 ARFGAP2 RPL12 PHGDH NDUFA2 SNW1 PRPSAP2 S100A4 SRSF1 GIT1 ARF6 PTBP1 SRPRA PARP14 RALY PYGB UFL1 NONO POLDIP2 CD74 THRAP3 FYB1 REPS1 FUBP3 NIPBL COPS6 RANBP2 QNG1 TUBA1A GAA ACADS NDUFB8 VCL PSME1 ADSL NNT ACAP1 RTN3 RIC8A HSPH1 WDR11 EHBP1L1 ARRB2 OXCT1 SCFD1 GTF2I CORO1C DOCK10 GRK2 GNAI2 SEPTIN6 RPL13 RAB24 FTL TCOF1 PTCD1 ACTR1A FABP5 SNX3 RHOA CSNK2A1 FEN1 ADPGK SHTN1 IFIT2 HVCN1 GSS A2M GMPPA STRAP IDH2 CKAP5 ATP6V1B2 TMX3 NAT10 VPS37B HSPA5 TCP1 COX7A2L RPS2 RAP2B CHORDC1 VPS13C POLDIP3 RECQL CCT7 ITGAX CBR1 GHITM ARHGAP17 QDPR NDUFB7 RHOG KARS1 RPS8 CTSB LRP1 HADH USP8 CAPZB APBB1IP PPP5C NUDT3 TSG101 HEXB CYC1 VPS26A HNRNPDL GSTO1 RENBP SKIC8 MCMBP SERBP1 GSR RNASEH2A DDX17 MYCBP2 RPS28 ARAP1 ECH1 PGK1 SRSF2 GATAD2B EIF3B NDUFS8 ANP32A SH3BGRL PYGL VDAC2 PRPF19 IFIT5 ARHGEF6 SF3A3 ATP5PB MOB1A EIF3E CDV3 ALDH6A1 PITHD1 UBTF PAFAH1B1 COPE DAZAP1 WIPF1 EEA1 PFDN2 COX5A CD36 RTN1 IFT27 MX1 CLTA STX7 UBXN7 GIMAP8 ABR CERT1 NIPSNAP2 ARHGAP4 SYNE1 GDI1 ALDH1B1 CYB5R3 SMARCC2 NLRC4 PDS5A TXNDC12 HUWE1 PTPN12 IKBKB ECI1 ABHD16A GFUS PIP4K2A PSME3 THOC6 AGA RPL15 DDX46 PNPO THUMPD1 APPL1 CLPX OTUB1 NUP107 DIAPH2 EIF2A GYS1 FASN MDH2 TAOK3 ANXA5 RAB21 SNRPB2 MACROH2A1 CHTOP GLOD4 DUSP3 MAPRE1 MAP1S NDUFS1 HSPA9 COLGALT1 SPTBN1 SPTLC2 PABPC1 PSMB3 HSP90AA1 CPSF1 CANX CARS1 USP14 ARHGAP1 TMED2 SERPINA1 COMMD2 ATP6V1E1 EIF3H NCSTN CD300A PSME2 RPS16 LAMTOR4 EZR NOP2 CHERP MYO18A RASSF5 CS CD180 ATM OSBPL8 RPS6KA4 ACADM PCYT1A RASGRP2 CAP1 RPRD1B CNOT9 ADSS2 SYMPK IFI16 MX2 VRK1 ANXA11 TOR1A ROCK1 ARHGDIB RPIA SF3B3 NUP50 PPM1G RPS27 UMPS PPP2R1A RPL24 GAK HINT1 SAMHD1 PCBP1 ACAP2 AQR GNLY ACAD9 PRKACA PMVK XRCC6 BAX EIF3A ALAD DLST USP15 PDIA3 CD163 HMOX2 TOR1AIP1 SCAMP3 SSB PEBP1 PCNP RAB7A MYG1 MSN CAPNS1 ATP5F1B PEA15 HYOU1 B2M NDUFV3 PARVG AMPD2 SCAMP2 FKBP2 PCMT1 HEBP1 COMMD9 TBC1D15 STING1 PRKCD PPP3CA PDHA1 ACO2 PICALM SYNE3 PSIP1 CAST EIF4B TRAPPC5 IRF5 NFKB1 GART ACO1 HAT1 XPOT MTHFS VPS35L PSMD13 BTF3 PLBD1 GRHPR PTPN6 CLINT1 SEC16A RBM25 TLN1 FMNL1 CASP8 ACSL4 H2AZ1 SNF8 MCTS1 NDUFA10 SDHB EDC4 SEC31A NTPCR NOP10 HNRNPAB GLUD1 DUSP23 SOD1 LTA4H GLRX SLC25A13 TIMM44 MATR3 RPE U2AF2 CUL2 APAF1 APMAP SIRPA UTRN SGPL1 FKBP1A AASDHPPT PELP1 TMCO1 HEBP2 ARL8A THEMIS2 CYRIA LETM1 REL RP2 FKBP4 ESYT1 ASL POLD1 DHX8 NDUFV2 DNM2 HPRT1 RPS23 NSFL1C DSG1 COPB1 XPO1 PLXNB2 AKT1 PTMA ECHDC1 SCARB2 RPL27 PEF1 EVL SLFN5 ALDOC RPS13 RAB31 UPF1 ARG1 TPM3 UQCRQ UBE2O GIMAP1 DYNC1H1 TIPE2 BDH2 ARHGAP25 ALDH2 TRAPPC3 AP2B1 PDCD5 CTSC SMARCA2 RPA3 RDX GSTP1 ITGA5 PIK3AP1 HTT C3 SART1 RAB1B FNBP1 WASF2 COPZ1 ZPR1 RPL35A H4C1 PEPD AARS1 H1-10 H2BC14 HNRNPU CES1 ALDH16A1 VPS4B CBX3 U2SURP TARS1 BCAP31 MCM7 TGM3 RAB18 LMNB2 LDHA TAP2 GFM1 PPCS HLA-DRB1 SNU13 PRKAA1 SMARCA5 PRKAG1 GSTK1 PPA2 RNF213 TYROBP RHOT2 NAA38 INF2 NUDC RNF20 POLR2E SYNGR2 H2AC21 TMEM33 PRDX2 UQCRFS1 TUBA4A LYST HLA-B COXFA4 DCTN2 TLR2 HSDL2 HSD17B11 CUL1 BST1 OGT PDCD4 ACADVL ZC3H15 RFC1 MARCKS MTSS1 ARPC3 PAPSS1 BASP1 PSMD14 SEPHS1 CPSF7 EIF4A3 SRSF10 SUGT1 PSMD6 ASAH1 HLA-DPB1 RANBP1 PREP S100A8 NUDCD2 PPP1R9B VPS11 SFPQ BOD1L1 ERH PPP4R3A SURF1 GCDH NAP1L1 DEK SERPINH1 CLIC2 FIS1 NPC2 AHCYL1 RPL10A SERPINB10 ITGA2B RPL36 P3H1 GCN1 YWHAQ PPIB KYNU EIF4H DDX6 VPS36 HNRNPD RPL7A YKT6 GBE1 DDX60 TUBB4B RPS27A LAMA5 CD2AP BAZ1B SNRNP70 STAT6 RPS9 SH3GLB1 ORMDL3 FAF1 SERPINB12 VPS25 RBM8A SSR4 ALDH1A1 TOP1 MYO1G PIK3R4 HMGCL FARSA UBA1 SORT1 EIF3D AUP1 EXOC2 SPN DDOST HSD17B4 HNRNPK MYH9 SERPINA3 PARP4 PAICS ERP44 CNDP2 NANS CYB5R1 CDK11B ELOB PRDX3 SAP18 WNK1 UBE2N EVI2B PNP RAB6A DNAJB11 NUP88 DCK RAB5A ANKRD44 ICAM1 ELMO2 EIF5 CPSF2 PSMB1 RAC1 S100A10 LARS1 RDH11 PABPC4 LANCL1 HDHD5 CBX5 DERA TXNDC5 ACTR3 S100A11 HMOX1 ATP13A1 DTX3L DPM1 GFPT1 DTYMK SCCPDH CAB39 ZW10 TCEA1 UQCRC1 STX10 PSMA3 WAS CPVL WDFY4 PDLIM1 MYDGF H1-4 MAP4 MOGS NDUFB4 PTPRC PIK3R1 PRPF4 ACLY DYNLRB1 TMED10 LSM4 SRC IGF2BP2 STAT5A ELAVL1 ARHGEF2 CAND1 NIBAN1 MPEG1 SEC23B ARPC5L GABARAPL2 SLK HNRNPM ILF3 PRCP GMIP OXSR1 TMEM43 AP1G1 RCSD1 MVP ANP32E ERGIC1 RAB3GAP2 STXBP2 KDM1A STK24 UQCRB PSMD3 CSE1L TST JAK1 ATP6V1H DRAP1 SLC12A9 CORO7 SMARCE1 SMAP2 SEC24B USP9X LYN HNRNPA1 TRIM28 SKAP2 HSP90B1 WDR82 CYP2S1 IQGAP2 UQCR10 PRAM1 LMAN2 EEF1A1 VDAC1 ISOC1 FKBP3 USP7 RPS19 DPP3 GLIPR2 EMC4 NAMPT SEPTIN9 MAP4K1 HAGH MAP2K1 ANXA7 LYPLA2 APOBEC3C AGFG1 PIK3CD SMARCC1 HSPB1 CD1C UNC45A MAN2A1 TBC1D1 PSMA7 TWF2 PPM1F CYCS GPX4 RAB32 PGAM5 PRDX4 CYBA WDR77 MGAT1 PML TIGAR OSGEP RNF31 NUP160 RPSA SRRT ESYT2 ITGB2 DCXR PPA1 P4HB ALDH9A1 EHD1 ILK EEF1B2 ILF2 NEK9 SMC1A PTPA ETF1 CD44 DNAJC13 DAD1 SNRPA RPL31 RBBP4 LRBA BUB3 SERPINB8 RASAL3 ADISSP LAMTOR2 MCCC1 DDX42 PECAM1 RPA2 PSMB4 KIF13B VAPB STOM ITGB1 MCCC2 DSC1 CUL4B TTLL12 PFKP RBBP5 CCDC88A CCAR1 DNAJC14 ATP6V1A TIA1 OGA BLMH NBEAL2 SAMD9 CPNE1 GNB1 PGD EXOSC5 PKN1 SPAG9 NDRG2 ACIN1 ARHGAP27 TAPBP RPS4X FERMT3 RPS26 RACK1 ETFDH MNDA RPL32 ATP6AP1 SCO1 GIT2 HIBCH LMNA NDUFA13 STRIP1 PNPT1 IK ACTC1 TM9SF3 ANXA1 GPD2 AP3D1 CSTF2 TNFAIP2 PTPRE TXNDC17 TRMT112 TF CTSZ SULT1A1 PGLS MTHFD1 SNRPD2 KCTD12 PGRMC2 FKBP5 ATP5MK RBM14 OASL TRIM21 UBE2I DCTN3 MYOF ERLIN1 STXBP3 DDX21 PITPNB MAT2B ANXA6 ILKAP PSMB6 PIK3C3 LMAN1 UBE2D3 MON2 GNS NOP56 SEC24C MYL12B PRRC2C CNOT1 NDRG1 SAR1A NDUFS3 DCPH1 STK10 SCP2 RBM12 CCT5 EHD4 CSNK2B RSU1 HSPA1B CPOX COTL1 DDX5 NOMO2 PRKAR1A RAB4B NOP58 CPPED1 SNAP29 BROX PSMC1 GMPPB PAFAH1B3 UBE3A PPP1R18 JAK2 CCT8 WASHC4 RBM27 RPL29 TXNL1 COPG2 RPL3 NUP155 WASHC5 CCDC124 VPS29 NUP93 ANXA2 RPL22 ARHGAP9 PTER INTS1 PRPF8 CD14 CELF2 MRPL12 PLPBP HARS1 ATP5PO MYO1F FCER1G CHMP5 NDUFA12 WDR44 POLR2B TSNAX RPL8 CAPZA2 PLEKHO2 HMGB2 NHERF1 GCLC PHB2 PGM2 RPS25 RGS19 ATIC TAGLN2 FSCN1 CFL1 DPP7 LUC7L2 NAAA STX11 AIFM1 FAH MEFV HSD17B10 VPS35 TES PPP1R12A CDK1 SEC62 EXOSC4 SERPINB2 RMDN1 RPL34 SART3 DNAJC9 DIS3 RPS15 NDUFV1 NDUFB10 SNRPD1 TPPP3 ASAP1 DOCK11 ATXN2L ACSF2 FBP1 STIM1 CBFB ACSL3 SNX17 MAT2A MSH6 TIMM50 HLA-C UBLCP1 TRAP1 SF3A1 ITGAM IMPA1 NSUN2 RPS24 AP2M1 MTPN SLC25A3 NUTF2 RFTN1 RPL7 DIAPH1 BIRC6 SURF4 ARF5 UGP2 ELOC PAFAH1B2 ATG3 HNRNPA0 HMGB3 DNPH1 ARHGDIA UVRAG MCM3 MRE11 NUP133 CKB CASP3 RAB43 NEK7 PRKAR2A ATP6V1D FLNA VPS51 RPL23A ARID1A GYG1 SLC27A3 LSM6 SLTM ARHGEF18 NUCB1 ZNF207 COMMD3 RAB8A HNRNPF CCDC88B ARHGAP45 NPEPPS PSMC2 ADPRH RTN4 ME2 TNPO3 LRCH4 RPL17 DRG2 LAMP1 DTD1 PARP9 QKI POLR2L SRP68 GGCT DNMT1 SEC61A1 PRDX1 RRAS EIF3CL RPLP2 ALYREF NDUFS2 CHMP1A PDCD6IP UBE2V2 NCF2 THBS1 ADNP SP110 NCKAP1L SDHA CREB1 F13A1 STK26 PSMB10 NUP35 DDX3X ATP5ME LARP1 FLOT1 RPS14 NDUFS5 APEX1 SEC61B BZW2 SHMT2 AIMP1 GLYR1 TXN GOT2 MANF PRKDC RPL13A ATP5F1D TRAF3IP3 DSP BCL2L13 RGS10 NUCLEOLIN ACSL5 STMN1 UBE4A COQ9 MBNL1 CASP10 BLOC1S1 WTAP DNAJC7 GRPEL1 H1-5 NUDT5 KLC1 OSBP EEF1D FKBP8 ACTL6A SFXN1 NEMF CLIC1 SLC25A12 PGAM1 POGLUT3 SRP9 KIF2A KCNAB2 SF1 CALML5 RPL28 IQGAP1 SRSF6 DNAJC10 ADD1 PDCD6 CAPG CSNK2A2 MDH1 USO1 CNP FN3KRP COA3 MAPKAPK2 BPNT1 FTH1 CNOT7 TM9SF1 GPS1 PFKL RAC2 BIN2 SH3BP1 MYL6 S100A6 NDUFA6 RNPEP ACTN1 SH3KBP1 LGALS9 STRN MICAL1 RNASEH2B CKAP4 YWHAB LBR DDX39A PPIL3 RAB8B HNRNPUL2 AP2A1 SMARCA4 TFCP2 GAPVD1 TPP1 NIPSNAP3A PCBP2 SRRM2 NUP205 MTOR CMPK1 RBM4B SERPINB9 FLNC ALDOA RPL18A ATP2A2 CRYL1 IMPDH1 IAH1 SUPT5H PAXX SSBP1 HADHA CDC37 DBI NOP9 PSMB2 YWHAG RAD23B RRAGC LCP2 ST13 ANPEP UCHL3 G6PD NAIP CNPY2 YARS1 MGST1 HIBADH NAP1L4 TFG EIF2B1 USP5 RPS6KA3 ADAM10 HLA-DRA NUDT16 SERPINB6 LONP1 MAN2B1 SOD2 ITGA4 VAPA MIA2 DARS1 SNX2 XRCC5 MRPS27 RNF40 GNA13 SIGLEC10 CTSS PAK1 GANAB GGH CLIC4 VAMP5 NDUFA9 ITPA BSG DYNC1LI1 SUPT6H RAVER1 C1QBP ISG20 EMC2 PLD4 SLIRP RTCB NUP210 KPLCE DLAT EEF1E1 SLC25A11 SLC25A1 PDHB RIN3 DHX38 ELF1 PNN HDDC2
